Paper: PMC6696899
Source: Rummagene, which extracts columns of genes from supplementary tables. Genes are given as human symbols even where the study used another organism, and not in the table's order.

Column: Table_1.xlsx-Foglio1-Supplementary_Figure_1
Caption: the comparative CT method (ΔΔCT Method). All the primer sequences are reported in the **Supplementary Table S1**  Murine primers set to qRT-PCR. Table shows the primers used to perform quantitative real time PCR of target genes  Click here for additional data file
Genes (18): CD36, PPARA, ACADM, VLDLR, CPT1A, PPARG, PLIN2, SQSTM1, FABP3, PPARGC1A, CPT1B, TFEB, ACADL, UCP3, PLIN5, PLIN4, SLC27A1, LIPE
